Paper: PMC11882361
Source: Rummagene, which extracts columns of genes from supplementary tables. Genes are given as human symbols even where the study used another organism, and not in the table's order.

Column: ijph-70-1607967.nxml-TABLE_1-Case_No
Genes (10): C12orf57, C2, C3, C4A, C5, C6, C7, C9, PLAC8, SUPT20H
